Gene lists read by software from the paper's tables and supplementary files (Rummagene). Names were converted to human gene symbols, whatever the organism studied; row order is not kept.

Genes (15): NCSTN, NOTCH1, NOTCH2, NOTCH3, NOTCH4, NUMB, NUMBL, PSEN1, PSEN2, PSENEN, PTCRA, RBPJ, RBPJL, RFNG, SNW1
Column: jtim-2024-0020_sm.pdf-0-Gene

Paper: PMC12288947
